Paper: PMC12818071 (part 1 of 2)
Gene lists read by software from the paper's tables and supplementary files (Rummagene). Names were converted to human gene symbols, whatever the organism studied; row order is not kept.

Column: mmc2.xlsx-S1-Table_S1
Genes (583): HSPA2 TIE1 GBP4 INSR DUSP15 BRIP1 HES4 SERTAD4 ALDH1A1 NR5A2 P3H2 KIF26A FMOD CEMIP PLCL1 GPR4 CHI3L2 TDRD10 TG FOXS1 GRIK2 DAPK1 EMCN BTNL9 MKI67 CEACAM21 CCM2L PTPRN2 ACER2 NGF MARCKSL1 SFMBT2 CCN5 BMP6 ADAMTS15 CYP19A1 GARNL3 GPR160 ETS2 CALCRL PCDHB4 KLF8 FAM111B PRKAR2B ZNF704 ANXA3 PLVAP LY6K GIMAP4 ERFE SDR42E1 SELE GIMAP1 FCRLA SECTM1 ST6GAL1 SLCO2A1 LGALS9 TLL2 DENND2A ARHGEF37 SEMA6D CDK5RAP2 PALMD MMRN1 CENPA ISL1 SERPINE2 RAPGEF5 RND1 BRINP1 CRISPLD1 MGP DMD SDC1 CSDC2 A2M DSP CEACAM1 SULT1C2 KAZALD1 COL12A1 CGNL1 CASP10 PRND HS3ST1 C5orf46 PCDH10 KRT5 HR LRRC15 CRTAM HID1 CALB2 KCNJ15 ADGRG6 TMEM273 ZNF469 SERPINB9 STMN3 F11R ACTG2 LIMCH1 TFPI2 ALPK2 PLK1 TIPE3 DAZL IL18BP PSG5 PDZD2 KIF21B TSPAN18 CLEC14A TSPAN12 MYCT1 PODN PCSK9 PDGFB GALNT18 PODXL ANO2 SEMA3G P2RY1 SHC4 SCIN AFP SEMA6A THSD7A KCNN3 GCNT2 KHDRBS3 EPB41L4A OTOGL MCF2L CHI3L1 DNM3 HOXC13 CNTNAP2 KLHL6 AXIN2 PAK3 PABPC4L SLPI RRM2 ALPK3 EGLN3 ADCY4 LYL1 AURKB SHLD3 KCNF1 FAM174B TNFRSF10C TCF15 RNF175 JAG1 INHBA SULT1C4 FLT1 IFITM10 PLIN4 CLIC5 SLC37A2 TMEM178B BIRC3 FBN2 KRT16 RASGRP3 SAMD11 ARHGEF15 PLEKHG4B EFCC1 RAB38 EFNA1 CAVIN2 SPAAR PDE4B PRKCH LMCD1 SCN5A PTPRQ GIMAP7 ACAN FABP4 PIEZO2 SAMD5 LRATD2 HSPB7 STEAP4 ADAMTSL2 MYBPH DACH1 PDE2A WNT2B EGF PIMREG TBC1D8 SLC7A8 TENM2 MMP8 INPP5D SUSD3 LAPTM5 DHRS3 LMO2 PALD1 KRT81 LAMA2 FILIP1 NOTCH4 APLNR RASSF2 ESM1 IL3RA PAPPA2 KRT6A PLPPR5 TMC6 ABI3 TMEM88 THRB KCNN2 ANK1 RAPGEF4 PCDHB11 LRRC70 WDR62 KLF5 HMOX1 SNCA SH2D3C RGS7BP CLSTN3 LOXL2 CNIH3 GPC3 CCL23 MYEF2 LDB2 TGFB2 MFSD2B SULT4A1 RP1 LSP1 CASP12 TAC1 FOXM1 FUT1 ITGA6 CCDC81 MFNG DPEP1 MYOCD PDGFRL MT1A ARHGAP4 ADCY8 NUDT10 LAMC3 RNF144B EXOC3L2 LOC102724428 EPDR1 SYT12 GPRC5B ITGA9 ELMO1 ECSCR CDH5 COBLL1 SLC16A6 APOL4 TRPC4 PCSK1 PTPRB LPAR2 MARCHF4 DYSF GREM2 SH3TC2 CNGA3 INHBB MYRIP CCN2 SLC13A4 AQP1 FCMR PPP1R9A ESAM APOC1 APOLD1 OLFML2A LGMN GRB14 ANKRD1 BARX1 IFI27 HHIP TCIM ADAMTS14 SLC30A3 HOXD1 CD93 HEY2 PTP4A3 CPNE5 HSPG2 ROBO4 NDRG2 NOSTRIN SPNS2 SPATC1L GPC4 TM6SF1 CD34 CIB2 MS4A6A MNMIP1 TM4SF18 SFRP2 FAM110D CORO2B FAM78A C3 JAM2 ID2 KLHDC8A MTUS1 RASGRF2 SPOCK2 SOX7 ITPRIPL1 ADGRG1 GJA5 EPHB6 SAMSN1 AMIGO2 KDR RTN1 RNF150 GPR39 IL24 EPS8L2 FLT4 PTGFRN LRRC36 TNFSF4 TNFSF10 MT1M ZDHHC23 CXCL5 KCNQ1 PCDHA10 RNF152 ROR2 NRARP SERPINB2 COL14A1 APCDD1 EDNRB ZNF366 DIPK1B B3GALT2 ABLIM1 ADGRE2 ITGA1 SHE SYT1 SCRG1 NPNT MYCN EPHB1 CADPS MOV10L1 IL1B GJA4 KCNE4 ATF3 ACE TSPAN13 P2RY6 CLYBL KRT14 CLSTN2 TXLNB LRFN5 AREG POPDC2 LY75 SLC16A14 GDF5 ELAPOR2 AOC3 PDE3A ADCY1 ANKRD55 ADAMTS9 TNFSF18 SULF1 ADGRF5 MATN2 COXFA4L2 ASS1 GPR183 TFAP4 COL5A3 FGF12 SHROOM4 BATF WNT3 SPARCL1 MLC1 BMP4 FNDC5 USHBP1 FZD9 MMRN2 MATN3 KYNU BCAM TMT1B ASRGL1 TRPC6 PRXL2A MMP9 SPTLC3 TEK S1PR1 ERG CLSPN PPM1N FAM78B SMOC1 DGAT2 RNASE1 MXRA5 BMX ZNF853 GNA14 MMP13 GPLD1 VWF CD36 DLG2 OXTR SPRR1A ADORA1 CACNA1H TRABD2A STAB1 MYO5C NUAK1 AK4 MEGF6 NOS3 LHX6 PCDH12 ITGA8 PCDH17 PTGES KIAA1755 KCNE3 KALRN MILR1 PAQR5 HOXB9 SOX17 CPXM1 LOX DKK3 HSD11B1 LDLRAD4 PREX2 ST6GALNAC3 DIPK2B CACNA2D3 CYYR1 SIRPB2 CENPF SIPA1L2 EDN1 GCA SEMA6B PIK3C2B MFAP5 CSF2RB RAMP3 GPRC5C RBM24 IGFBP1 BDKRB1 NXPH3 EPHA3 ZNF467 TMEM158 FRMD4B HSD11B2 CERS4 HSD17B6 TBX4 EREG TCF7 TLR2 BST1 FILIP1L CXCL2 RAMP2 NPTX1 ESCO2 GPR150 CCNJL PLPPR4 DLL4 SEMA3F CAMK2B FMNL1 FGD5 RNASE10 SLC40A1 GRAP DCHS1 ZNF474 CSMD2 GIMAP8 FAM107A DSG3 LOXL4 DDX3Y KANK3 ABI3BP SULF2 N4BP3 PECAM1 SYBU BCL11A RARB CCN3 HES1 PCDH1 SLIT3 JPH2 DPT CHRD PPP1R16B EFHD1 TNFAIP8 GIPC3 ERMN GIMAP6 MPZL3 IMPA2 FGF7 VWA1 C8orf34 GUCY1A2 PLCB1 CCDC80 SPRY1 MAMDC2 PPARGC1A PI3 FAM124B TROAP PPFIA2 ABCG2 LIMS2 SCARF1 COL4A1 ADCYAP1R1 SEMA3B PDPN CD200 GAS7 NOVA2 MGAM DLX3 SCAMP5 EYA1 VLDLR TMC8 ABCC3 PLEKHG1

Column: mmc5.xlsx-S4-Table_S4
Genes (1143): ZFAND1 IER3 GBF1 C14orf132 SUSD6 NLRP1 PDLIM3 PRKD1 ANKRD36 HMGN2 ATP1A1 PCDH9 CENPW ENG ARHGAP10 MAP4K3 TIMP3 ZFC3H1 SNRPD1 SLC39A10 ZNF331 HLA-F RAN HLA-C PLOD1 RNF38 HCFC2 PBX1 SLC35D1 FABP5 TEX29 BTAF1 PLVAP PRR16 PITX2 RPL10 VEPH1 MAST2 FNDC3B KCND2 BDKRB1 AKAP9 DENND4C CUEDC1 ARHGEF10L TNFAIP3 ANKRD28 PID1 ITGBL1 CALCRL ORC2 PRR12 TBC1D12 PNKP TNIK RPRD2 ATF7IP KLF9 PSD3 PHLDB2 MED13L SNX33 ZRANB3 COL1A2 IGF1R FLNC FLNB TFPI2 INS-IGF2 RABGAP1L SPTSSA GLIS3 PCNX1 PAICS CYB5R2 ENOX2 PCLAF DAB2 MID1 CLEC16A ENOX1 KCTD12 UBR5 SEPTIN6 CSRNP1 CXCL5 SOS2 CRIP2 MBTD1 RAB27B HSPE1-MOB4 IL32 NR1D2 TBCK CRYBG1 MGAT1 TANC2 COL4A2 MAML2 PHF12 FLT1 CDK13 STK17B RNF170 GPATCH2 TERF2 LMCD1 RHOB H6PD INSYN2B GRAMD2B GPI CXCL1 SLC31A2 CERS6 TMEM117 ADAMTS6 HECTD2 SLC1A3 ANKAR BPHL DAPK2 PTTG1 ZBTB20 ITGB5 MYO1D PCED1B MAPK8IP3 IGFBP4 GALNT6 SERPING1 XPO4 FRMD4B TTC39C SLC10A7 SYNRG TCEAL4 ANKRD36C ASAP3 EIF4ENIF1 PDZRN3 KANSL1 QPCT GSTM5 TRMT11 RPA3 GABBR2 COX7A1 CIAO3 ADAM9 KRT19 B3GALNT1 PXK ANKRD44 NPAT NBPF11 DDX21 EGR1 NSUN6 PLCL2 TLN2 ZNF268 FHOD3 ARHGEF11 ZNF432 GLCE MMP2 SLC20A1 USP36 ATXN10 SMG5 DNAJC12 GSE1 PCBP3 L3MBTL2 STEAP1B TSPAN5 NLGN4Y MEIS2 HGF GAN PTPN4 SLC25A36 MRC2 TMED4 TRPS1 AUTS2 SMC4 RBM8A UGGT2 ROR1 TNS1 TOP2A CTSK ZBTB35 STAT1 IMPG2 HOOK3 ZNF91 DLG1 SHPRH REV3L SUGP2 CKS1B ATAD2B ST6GALNAC5 KCNK2 RAPH1 DCP1A HSPG2 PPM1K KLF12 CDC14B IL33 GK SLC38A9 NCKAP5L ANKH TSTD1 C3orf38 FZD1 PTGS2 PAN3 ETFDH F2R ZNF236 WWOX PDGFRA TUBA1A GAB2 ARHGAP42 COL1A1 EGFL7 UBE2S HMBOX1 PRC1 NINL S100A10 PLEKHA5 SRSF8 NPIPB5 FAM171B RANBP17 SOX5 KIAA1549L COL24A1 TBC1D2 CMIP MYSM1 CLASP1 CKAP4 PODNL1 TGM2 TSKU RUNX1 LEMD3 STIP1 RAMP2 CTDSPL PPIF THADA THBS1 MAD2L1 SULF2 CTNNBIP1 PTPN13 SLC7A2 RICTOR MAP3K5 C1R BOLA3 COIL CACYBP SLCO5A1 DOP1B LOXL2 ZNF827 VCAN IGF2BP1 WDR70 MAGOH RORA TIMP1 NFKB1 HIP1 HECTD4 TRERF1 MTUS1 LRRC17 FUT8 MLXIP KIAA0232 BIN3 P4HA3 WDR37 ZNF518A DEPP1 NFAT5 RNPC3 MAN2C1 TRPC1 TMEM158 NPHP3 PIM3 ITGA2 MON2 COMP USP45 DGKH FKBP7 WDR27 LOXL4 ZNF430 RNF213 ZHX3 CKS2 RBSN LPCAT2 DMTF1 ANO4 DCLRE1C TENT5A ABCC3 PCNA GDF15 CCNY KRT8 GIT2 AHI1 CSRP2 COL8A1 PWWP2A GNG11 CMTM8 ZFHX4 SERINC5 CLU APTX GIGYF2 PDGFC SNED1 CLIP1 NPAS2 SCD TFPI PIGL SSRP1 DOCK4 NALF1 PRKCI PARP8 FTO NHS HIF1A LSP1 APOD SLC8A1 NUMBL DEK ADCY9 TRMT10B DGKI FANCC GRB10 DISP1 CEMIP2 EPAS1 ATXN7L1 LDB2 ELP5 HNRNPA3 TMEM54 SPRED2 DDAH1 MICAL1 SRSF3 EXOG ARHGAP24 SLC12A8 COG6 CDH11 SIX5 TM4SF1 AMPD3 CFAP299 SFT2D2 CYTH3 ZNFX1 TBC1D32 RASSF8 TRIO ZNF480 G0S2 CNST BICRAL ZP1 CCN5 TUBA1B EREG TSHZ3 NPIPA3 PILRA SLC25A12 PXDN KMT2A HMGB3 SUPT3H ADPGK SGIP1 ZBTB16 LTBP2 TENM2 CCNT1 ADD3 RMND1 TENM3 ASH1L EFEMP1 MME HAS2 NR4A3 HNRNPDL C5orf46 COL21A1 TBX3 LUM SSPN ATP2A2 EPB41L5 CCNB1 MMP1 DPY19L4 NIPBL SH3RF1 PCDHGA1 POGLUT3 ABCA6 ARHGAP32 BNC2 CCDC8 C1QTNF1 LOX SAMD11 LGALS3BP DDB2 MRTFA GPC6 EBP CNOT10 THBS2 FER SIPA1L1 NAALADL2 MB21D2 EVC NAV1 TNFRSF21 INVS KIAA1217 APBB2 POGK PRH1 NPIPA8 NMNAT2 VTI1A ARSK PDE7B PRXL2A DBT DENND4A MYBBP1A SPAG4 HYAL2 MBD5 PPP3CA PRCP MKLN1 EXOC4 SLC14A1 ARHGAP12 PTGES3 SVIP SLC67A1 TNRC6C SPON2 CENPX F2RL1 ZFAND3 SFPQ MALRD1 ARHGAP5 CAMK2G TPST1 UBASH3B PTBP2 CHI3L1 GON4L ABLIM3 PRPS2 RAB11FIP3 JPT1 MFNG TUBA1C COL6A3 LSM5 FBLN1 ASAP1 ERRFI1 ZNF407 BBS1 NFKBIZ DTNB SLC24A3 COL6A1 AASS TTC28 AFG2A CDC20 PTGER2 RCBTB2 DOCK2 TTC27 TK1 SERPINB1 CCNL1 PTPRG PLA2R1 ACADM FKBP1A EVI5 PHC2 TOM1L2 ELMOD3 ITGA5 LOC128462377 FAM180A GPHRA ZNF780B VWF CAPRIN2 KIF26B CEP95 NAV2 C1RL THSD4 SPDL1 MAPK13 CMTM4 SIAH1 BIRC6 URGCP GAPDH B4GALT4 CAMKMT ZNF224 ADAMTS14 VAT1L CCDC57 ECSCR SESN1 ADAMTSL1 HLCS TRPM7 CACNG8 DCBLD2 AP4E1 MATN2 CORIN CSNK1G1 VEGFC ADAMTS2 SPRY1 TTC14 NPIPB3 ROR2 FSCN1 TMTC1 SIRT3 PKIG PIBF1 FBN1 FAF1 DUT TMCC1 HSPB6 GLB1 RAB27A CEP85L TCF7L2 GALNT10 GBE1 ZZZ3 DYRK1A FOXO1 FZD7 COL4A1 LYST FILIP1L RHOJ PHLDA1 CRYZ NFX1 ZNF302 VPS8 IER2 CALM1 SON EPC1 NBPF20 STXBP5 NAMPT ACTA2 DDX3Y TEX14 LIMS4 ZNF394 CFD CTNND2 NID1 PPCDC ACAP3 ZNF404 HEG1 HAND2 SVIL AVPI1 DNAAF9 WWTR1 ZNF608 MMRN1 CEP350 ANXA10 FSTL3 ALPK2 ACVR2A RBM6 PDHX MAD1L1 NIBAN1 ATXN7 COL14A1 PIK3R4 FBXO34 GNAI2 COL4A5 TUT4 CCN4 EIF1AY TRAPPC11 SOX4 BACE2 BICC1 TRIP10 FBXO32 CERT1 RPL14 LOC128125817 MDK VAT1 C5orf24 CDKN3 YJU2 GAS7 PECAM1 CRISPLD2 MARCKSL1 DYNC1I1 PTGES3L-AARSD1 DTYMK SMYD3 PRMT9 CDCP1 FAM20A LNPEP GNE DCN ELP4 HSD11B1 CD93 ITPRIP RALA BRAF POU2F1 POSTN DYNC2H1 ANKRD36B EEF1A1 CDK17 GTPBP6 KCNE4 PRDM5 RFX8 TSC22D2 GPALPP1 B3GALNT2 CUX1 WLS PTPRF TNRC6B MCC ETV6 ZCCHC14 NKTR F10 PTGFR CCDC14 MYO9A PRTFDC1 ANKRD30BL MARF1 OSBPL3 ELL2 BTBD9 ATG7 TNFAIP6 ABL2 MAGI2 SLC17A5 DIP2A TUBB ICAM2 ASS1 SPOCK1 ACAT2 SYNE1 SH3PXD2B TUBB6 BACE1 ZNF83 COPB1 AGPAT4 APCDD1L H2AZ2 PROS1 SLC22A15 DDHD1 ATP10D SCAF4 PRKCE TRPV2 NRDE2 MOSMO MYO1E PRNP FOCAD PLTP PLAAT4 IRF9 IGFBP3 TBL1XR1 FRYL ZNF586 RNASE1 NAT10 COL5A1 PIGT BLVRA MBOAT2 CACNA2D1 GNG2 LHFPL6 TTPAL HMGA2 RNF24 BLTP1 INO80D FAM222B COL3A1 PLAT SPG11 PPDPF KDM2A RASAL2 AREG WIPF1 SNX25 LIMS1 HDAC4 ITGA4 CLEC14A NF1 TM9SF3 IL15 BAG4 RSRP1 STX3 AR BMPER RBMX CENPP NAPA SETD9 FRS2 BCL2A1 RPL18A COL11A1 F3 EXT1 PDXDC1 BUB3 CTHRC1 PTX3 TTC21B MEIS1 CDH5 CRABP2 WNT5B SLC13A3 SRSF7 USP9Y INO80 TLE4 PROCR COL10A1 RCC1 PRPF40A HIVEP1 ANGPTL1 PTGS1 RPS4Y1 NLRX1 MCAM SRGAP2 SLC38A5 ZNF12 SETD4 ZNF292 SLMAP DNM1 CCDC71L ITPKC SERPINE2 SNX29 TOX2 SRGAP1 RALGPS2 ID1 RRM2 COG7 INPP4A TGFBR3 JMJD8 TMEM41A NPC1 VEZT SEMA5A VPS13B NCOA2 PLAGL1 HMGB1 PCDH7 SVEP1 CPT1A AHDC1 CCL7 TDRD3 RPS6KC1 JUN CDC50A PLXDC2 ATP9B S100PBP RNF146 ABHD2 TTBK2 DIRAS3 IRAK3 DPYSL3 ABCA9 PPARA INPP5A JADE1 AKR1C3 H2AZ1 WNT5A METTL15 ZNF281 PRKG1 NLK TCF7L1 USP24 KAZN INPP5B DSG2 FLII EMILIN1 GPCPD1 ECHDC2 TMEM88 CDKN2B UBE2C DENND2B TRAPPC9 DYNC1LI2 PLXND1 SH3BP4 FGF14 DOCK5 ADAM12 CIMAP1B SFRP1 SNRPB SPICE1 KRT18 EHBP1 TENM4 PAXBP1 KMT2C ADAM19 ANP32B TMEM97 UTP20 DIDO1 TNFAIP8 LAMA2 MAN2A1 POGZ SEMA3C CHD6 GPHN MAP3K8 HMGB2 ACTG2 FAM177B SCMH1 ADGRL4 TCF12 OPHN1 REL ARID2 SECISBP2 OLFML3 RBMS1 DICER1 PRICKLE2 HES1 ACSL1 UCHL1 PGF PKD2 RAB3GAP2 TUBB4B CDH13 MCFD2 RBPMS SLX4IP ATF2 PSKH1 CD55 ELL XRN1 DDX39A LAMA1 AGO4 IL1B EPSTI1 COL15A1 CD9 GALNT5 FNBP4 PDPR NALCN HRH1 GATA6 EPS15L1 TBK1 RANBP1 APP ANKS3 TIMM23B RBM25 CCL2 ANKRD13C CEP126 HOXC8 FBXL7 FAM167A RNF144A LOC102724594 VPS13D SCFD2 FBLN2 MFAP4 CLASP2 PLOD2 ZC3H12C CD81 NR2F2 TIAM2 BDKRB2 SLC25A5 NRP2 STRA6 NBPF8 NLRC5 FBXO11 ZFP36L2 BIRC5 MTF1 NBPF9 RAMP1 ZNF75A ARID5B ESAM WFS1 FUS FIGN ARHGEF3 HIF3A CCDC68 HBS1L EBNA1BP2 RUNX2 ITGA10 FGD6 SCN8A FN1 CLDN5 ABCA8 TP53INP1 ADIRF ESYT2 ABHD18 ARHGDIB SESN3 FAM13A NOD1 PRKCA SPATA18 APC ARID3A APLP2 CUL5 C2CD5 NPIPB4 ECE1 ARHGAP31 SMS LHFPL2 SLC36A4 CXCL12 ARHGEF28 PDE4D ENOSF1 CDH2 HS2ST1 FAH NCOA5 MCEE MAST4 FBXO42 MAP3K4 NCAM2 SPIDR CLEC2B YIPF5 AGA UBR2 PNP CD99 LRP1 NPIPB13 GASK1B MAP3K14 EBF1 ARID1B GPATCH8 NR4A2 HNRNPA2B1 PPP6R3 TLK2 SNRPG KLF6 CMKLR1 CAMK2D PHLPP1 FLYWCH1 KPNA2 CXCL2 MT1E HOOK2 DCAF10 TCF4 ANPEP TMEM267 MAN1A1 PRSS3 SYT1 RPS3A SH3RF3 MDM4 KAT6B LRBA NFKBIA WDR36 DDX60L WASHC1 ST6GAL2 H1-3 TRIM24 OTUD7B BICD1 IKBKE RFX3 SNTB1 DPYD NPIPA7 PHGDH RING1 FPR1 SLC19A2 CCDC200 SYNCRIP PERP SNCA TGFBI MGP XPNPEP1 KIDINS220 CCT2 NOTCH2 PISD TCEAL7 GEM MBNL2 OSBPL6 CLK4 MYH10 STMN1 SLIT2 PLK2 SLC25A37 LMF1 DPP4 UTY TLK1 TRIOBP CACNA1C JUP JMJD1C TMEM87A NBPF1 C1orf21

Column: mmc7.xlsx-S6-Table_S6
Genes (1636): MGP CGREF1 SH2D3C SYNGR2 SELP CCL7 PROCR RNF157 AOC3 SOCS2 ANK1 PPP2R2C LYPD3 RBM47 NAP1L3 LST1 GDF15 COLEC10 TRPM3 PDGFD SCN9A APLP1 SLC2A5 IFI27 NLRP2 DHRS3 BOC FLRT2 FGFR4 EFNB3 ACSM3 BMP4 FRMD3 STC2 TMC8 LAPTM5 C3AR1 SPP1 CPAMD8 SLC38A3 DPYD ATRNL1 LRRTM3 SOX7 FOXO1 GPRC5A CABP1 RASGRP2 GRB14 COCH KDM7A LCTL NEURL2 EFHB TTC4 JAG2 DENND11 SOX4 WNT2 PTGER3 CCDC190 MERTK FCHO1 CATSPERT RAMP3 CMIP HMSD SORBS1 IL1RAPL1 ZNF835 DRC1 JUP GRAP B3GNT8 SLC20A1 NTNG1 SPTBN5 CPT1C EPS8L1 LRATD1 LONRF3 ST6GALNAC3 PAG1 LIMCH1 SSC4D SPMIP4 RASEF MYRIP GPR183 LBP TET3 TMEM45A PLXDC1 JPH2 NDRG4 KLRG1 HS6ST2 BTNL9 HILPDA NUF2 WDFY4 SPECC1 MYOZ2 KRTAP1-1 C1QTNF6 MYRF SAMD3 CARD11 CLMB CCND1 CNN1 H1-4 PLCB4 RASSF7 ERO1A TACC3 CACNB4 ARRB1 CDA CHRDL2 AHNAK2 RBP7 ROBO4 MLIP CDKN1C POPDC3 PRRT2 KCNJ15 FCN3 MAML3 ISG20 GALNT3 MIXL1 MLC1 PCLAF MCHR1 STEAP3 LTBP3 SLC25A28 RNF128 RASL10B HRK COLGALT2 EXTL1 DKK1 GBP3 SH3BP1 PCDHAC2 CNGA3 NMNAT2 ENPP5 KIF4B SOX17 ANXA1 GPR39 PPP1R16B ABLIM1 INMT SYCE1L OLFML2A TACSTD2 KDR TTC29 WDR88 PRELID2 MAP3K7CL CERS1 AQP3 SLC16A3 GREM2 COL10A1 TREM1 PRRX2 B3GNT4 FBLN5 SKA3 SHISAL1 PTH1R STEAP1B OLFML3 ATP10D CCDC110 PRXL2A ITGA2 NINJ2 RCSD1 ZNF618 FBXO2 RELN TXNDC5 ARC PKHD1L1 MTHFD2 SFRP1 SHISA3 CCDC68 PCDH19 FGD5 FMN2 GBGT1 CAPG CCSER1 ISM2 MMP8 MACROD2 PAPPA METTL27 ARHGDIB USP53 SPTLC3 KCNG1 CRLF1 EEPD1 ZNF395 PLAC1 SINHCAF C5orf63 SSPN CA9 TUBA4A FBLN1 ABCA7 CBR3 ARHGEF3 GPR150 CMYA5 SLC9A7 SULT1C2 IGSF3 PDK3 PKD1L1 TMEM121B PITPNC1 TBC1D8 KANK3 COL4A6 CHI3L1 GATA6 IFI44 TPI1 HHIPL1 ABCA3 CORIN TMTC1 SELL GLRB HAPLN1 GSTM5 BHLHE41 ABCA9 SAMSN1 MTUS2 CCIN FAM149A GSN SYNPO2 RPS6KA5 YPEL1 NIM1K CIMAP3 SRPK3 ECSCR SCUBE1 SPINT2 DISP2 NALCN TM4SF19 BMX CELSR1 GNGT2 GIMAP2 PADI1 ALDH5A1 TM6SF2 CCDC198 TNFSF9 NR4A2 LANCL3 DHRS9 GAB1 NIPAL1 SPSB2 AIM2 LOC102724560 FCGBP CHRD HLA-DPA1 TAL1 STAB1 ENPEP C1orf21 LDB2 RORB CA2 FAM81A CDKN2A NAALADL2 ARHGEF35 NFIB FSD1 CBX2 CHRM4 CDK15 ANO1 DMGDH DPF3 DES TMCC3 PLXNB1 GIMAP6 ACOT11 MR1 TPPP CAPN11 PPFIA4 ADORA2B MEGF6 MAN1A1 BUB1B ENO2 TNFRSF1B MXD3 CYSRT1 POSTN TMOD1 NCOR2 RASSF4 BMP8A NARF WFDC3 SERPINB9 PRND STAC2 CDKN2B HSD17B6 THSD7A KDM5D GALNT9 MANSC1 TCF15 KIAA0040 CACNG6 MS4A6A CD163 FGF7 NDC80 CD93 PBK EDN1 KCNQ5 CYP4X1 OGDH ACVRL1 HECW1 MYO7B MYBL2 CD36 ARHGAP22 KRT7 GFRA1 GDF3 IL36R IPMK IGDCC4 PARM1 CIDEC ZP1 ABI3 NLRC3 SH2B2 C20orf204 TRIM45 ACAN DPP4 FCRLA AKR1C2 CLEC14A STYK1 HOGA1 CXCL2 GCNT3 DNAJC22 TEX29 SNAI1 ZNF157 SLC44A4 NUDT10 AGT TPPP3 TFPI2 MYCT1 KNL1 MNMIP1 VEGFA CXCL1 WSB1 TCP11 ALDH1A1 TRPC6 PTP4A3 PRLR PDE1C CRISPLD2 AFP IL34 GRHL3 ZFP92 CLDN23 CPEB1 PEG3 TMEM178A CHN2 F11R IL33R NPY2R MMRN2 CFAP299 FGF12 SLC2A3 DCLK1 FPR2 ARNT2 ENTPD1 BTN3A1 ARFGEF3 ADGRG6 NETO2 ADSS1 POU3F3 PRSS3 ANO7 PDE4B IFIT1 PRKX CLIP4 FOLH1 TM6SF1 GTSE1 MYH15 ZNF474 HGF FAM107B RCAN1 DOCK3 C2CD4A SLC12A7 ABCA13 CCL28 GFPT2 PODXL TIE1 ATP2C2 ENG CSRNP3 DDX3Y CCDC170 ARHGEF15 DENND2D FBXL13 ASF1B SFRP2 CD83 RALGDS PECAM1 GREB1L BNIP3 KCNH4 CH25H CRTAM FBLN7 PHGDH KCNE3 SPAAR GIMAP7 BHMT2 RASD2 HS3ST3A1 COL8A1 TCF7L1 DDIT4 STXBP6 NGFR BUB1 HEY2 CLMP ZNF727 KL CCDC152 CNTNAP3 EIF4EBP1 ANPEP LMO7 SLAIN1 SP140 SLC7A2 PNMA2 BCHE RNF122 SCIN ARG2 SLC13A3 SYTL3 SPARCL1 HSPG2 BMP6 LMNTD2 GAL CCNJL IL18R1 PTPRE TRIM46 DKK2 KRTAP1-5 ALOX15B PLEKHA6 USHBP1 SEMA4B PLXDC2 MYBPH TAFA3 SPON1 NCKAP5 CILP2 HOXA7 CPNE5 PTGS1 ADCY1 SPAG4 H2BC4 SCUBE3 RAET1G AJM1 ROBO2 EGFLAM DAPK1 DLGAP5 DENND2A SCAND3 ID4 TUBB3 NDP GJA5 FLI1 ADAMDEC1 NLRP14 PTPRB TEK PLA2G5 KRT15 PCDHGB7 SLC37A1 SLC6A4 TMEM25 GBX2 OMD MDFI VWCE CXCL8 CHRNA9 LRRC70 SAPCD2 CRYBG1 PTGS2 KRT79 DACT1 ACP5 IL1A HES2 ERG CRYAB ZNF385D LSP1 LUM CAMK2B PLAAT1 INHBA TK1 LAMC2 HK2 PGAM4 SGK1 DHRS13 MFNG EXOC6 ANXA3 GCH1 MN1 ZDBF2 ARRDC3 LAMP3 LRRC32 FAR2 CSF2RB RAMP1 SLC7A7 FBXO27 NGF SOD3 NIPAL3 CFAP96 STX1B CYRIA KRT80 H2BC12 ZDHHC11B ADAMTS4 MOXD1 SH3RF2 ARMH4 ARHGAP25 FNDC1 ELAPOR2 NR3C2 CLDN7 NHSL1 EVI2A EPB41L4A DACH1 ALDH1A2 SLC45A3 MX2 MAP2K6 FBXL5 LY75 SPNS2 MRGPRF SLC29A4 MTUS1 TNR EPHB4 FIBCD1 LPAR5 IGFBP1 SLAMF9 ST8SIA2 SHISA2 SLC22A31 LMNB1 SLC35F2 CYP39A1 KALRN SUSD2 ZIC4 HPSE INSIG1 SORCS2 COL4A5 RAB3C FGF5 NLGN4Y MBP HGD C1GALT1 TENM2 KIFC1 B4GALNT1 GPAT3 ANKLE1 PDK4 PTPRD TMEM229B EFEMP1 BMPR1B NEK2 SPATC1L PCDH9 VNN1 CXADR APOL4 CTSC FLT1 FAM162A ENKUR PGF SLC49A3 SULF2 GDF6 CRTAC1 EREG CEND1 ASGR1 UBE2C HOXD1 DENND2C SGSM1 GPLD1 OSGIN1 HMGB2 LAMA2 PTPRR FAM131C ANLN GCNT2 FBXO32 DRAXIN KRT34 TNC PELI2 LYPD1 NAMPT KCNE4 GAS6 CRYM NAV3 SLC1A2 SHF PKIA EFHD1 MEX3A EIF1AY ETNK2 MYCL ZNF704 LRRC17 C2CD4B PCSK1 TPD52L1 RGS16 TIAM1 LDLRAD4 TNFRSF4 ADAMTS14 TNFRSF19 RGS4 SDC1 INSYN2A FHAD1 DEPP1 ART4 FLRT3 CABLES1 IL7R PEG10 BNIP3L BARX1 ANKRD35 PCDH7 MSR1 IL11 PLCE1 IL2RB PROX1 VCAM1 PTGER2 ITGB3 SPSB1 NTM BTN3A2 SLC7A14 FHIT ATP8B3 CD55 NACAD PYGM ADCY8 PLEKHG4 HHIPL2 PLXNA4 ALPK3 DPYSL4 LRRC1 ATP2A3 TINAGL1 F2RL1 SIRPB2 ABCG1 SLC25A21 RASIP1 ZP3 DLG2 SELE PEX5L SMIM10L2A BST2 MCF2L PALM CORO1A IL12A NOG FGF16 CADM4 ADRB2 SBK1 AURKB CLSTN3 BEND7 CEACAM19 PHYHD1 TCEA3 CXCL11 LRRC7 ZNF185 PPM1H XG TBC1D19 SNCA HOXA13 FLNB MYO7A RANBP3L TMEM255B CA11 CMKLR1 TAC1 GPR37 SPOCK2 GJD3 CTXN1 CPED1 CCDC184 GRIN3B SCN2A PAPPA2 IQSEC3 USP9Y SLC40A1 LGR4 BICDL2 SAMD5 FRMD4B MT2A TMIGD3 PALMD STMN1 RGS5 TIGD2 PFKFB4 MT1A RIPK3 LOC128966744 CTF1 IGF2 ICAM5 SLC29A1 PDGFC IL1B HMGCS1 MPP7 MAP3K14 GPR162 SERPINB7 FAM184A GUCY2D CPA4 ID1 CNNM1 A2M LOXL4 TMT1B FAM167B SLC6A9 CNTNAP2 CPNE7 ANK3 ANKRD55 GIMAP4 SEMA3D TECTB FZD4 PODN TGFBR3L NEIL1 ISYNA1 FERMT1 S1PR5 KLHL13 GOLGA6L9 CIART SLC6A12 TSPAN7 CDH5 KIAA1217 STEAP4 MYLK P4HA1 NOL4L GTPBP2 FPR1 IL4I1 ICA1 ELOVL6 NOS2 HS6ST3 TOP2A CYGB PDE3B TEAD2 HHIP PRKG1 FNDC5 TGM2 MYB SMAGP KSR2 PCDH10 RORA AJAP1 CEP55 SEMA3G POU2F2 STARD5 S100A3 BIRC5 NEK10 IL36B GPX3 HSD3B7 RAB27B TRAPPC6A TMEFF1 MYPN BRINP2 CCDC188 FAT2 KIAA1958 KCNJ8 SETBP1 LHX6 IL17D IGFBP5 PAK1 DUSP2 BMP3 MYOM1 FHL5 ASB5 GDF5 GPR83 ALDOC NR4A1 GIMAP8 DNM1 KLHL38 CCDC69 IGFBP2 ACRBP NOSTRIN NCAM2 HCN3 COL18A1 GLDN VWF NDRG1 GBP2 F2R TMEM132A MALL LGALS9 SIT1 CYP1A1 MACIR DDX43 FAM174B FOXP4 LRRC75A H1-3 ANXA2R GABRD TGFB3 PODXL2 BEAN1 SLC2A1 ERC2 GRIA1 AKAP6 IFITM1 ELN MMRN1 CYFIP2 SULT1C4 PCDHGC5 APC2 HTR1B COL21A1 PCDHB8 MDGA1 KCNMA1 MYOCD SOAT2 NKAIN1 SCNN1G CLDN11 SPTBN2 CLEC3B SEMA6C HOXA2 PSG5 SLC13A4 GALNT5 ST8SIA6 ENPP1 NECTIN4 SPC25 DCHS1 CASP12 TMEM221 CCN6 DEPDC1B RAB3D DOK3 FGF14 ADCY4 TAMALIN EPGN ABAT INPP5D NPNT FRMD5 PRCP TMEM158 ZFPM2 CBLN2 S100A4 TSPAN2 ACP7 EMP3 ABCG2 ESPNL KLHL3 CCBE1 APCDD1 CALB2 ANKS1B NSG1 DIRAS3 PNMA8A CYP2S1 CLIC5 TNFRSF11A PCDHB11 ABCC9 FBXO16 BAMBI HSPA12A LRP5 EPHX3 SLC8A3 CCN3 FAM43B MOV10L1 HACD4 C6orf141 BTN3A3 TRPA1 DSCC1 PTPRQ KCNK5 COL15A1 PDGFRL CPLX1 KRTAP2-3 PPP1R14C SHLD3 SUSD1 C8orf34 TCN1 MKI67 CLU HOXB9 TAGLN3 PRSS27 MYEOV TFR2 TMEM244 SKA1 UCP2 FABP3 TMEM273 ADAMTSL1 CUL4B ANO3 TMSB15B TMEM100 EFNA2 NDRG2 APPL2 MDK SLC2A9 ADGRB2 PLA1A BEND5 ID3 GYS1 GPR84 WDR86 HJURP LDHA GPR146 TLL2 GRM2 KLF8 ZCCHC18 F2RL2 ZNF124 FBXO39 SNRK SH2D5 ARHGAP4 KCNJ6 NOTCH1 GRHL1 KCNN4 PLK1 HS3ST2 MGAT5B ANKRD37 KCNIP1 TNIP3 SCN5A WNT2B CDCA2 FMOD KCNMB4 SLC44A5 LGI4 KCNQ3 CNIH3 LRRK2 MMP28 EGF IL6 KIF18B SNX32 ASPHD2 RFX8 HTR2B PRKCH CLDN1 HERC5 TDRD10 LPXN MGAT4A PIP PEAR1 PCOLCE2 FAM43A TRPV2 GIMAP1 GALNT18 VLDLR ITGB6 CLSTN2 VTN XIRP1 MTSS1 ASPN TTK FAIM2 CHRNA5 RARRES1 AKR1C3 GMPR NRK TMEM156 STX1A CCNA1 TNFSF15 PPARGC1A CAND2 SYT14 GPR132 GATA2 C1orf226 CCDC81 SLC16A2 ALPL EGLN1 RASGRF2 ADAMTS18 SAP30 NFKBIZ HSPA2 RCOR2 GATA3 KCNQ1 EPHA4 KCNA6 RPS4Y1 ZNF470 IL24 ZNF415 PDE4D FAH GNG4 SUGCT ADM IGFBP3 HMGA1 C10orf90 CARD16 MAPT RAP1GAP KRT18 TICRR KLK6 CCDC85A GPC4 CDCP1 ADAM11 SHANK1 CTSB MARK1 TSPAN11 CDH4 KLHL23 ARID5A ADPRH LPAR6 LIPG ASRGL1 FMO2 UNC5A ATOH8 MGST2 LRRC55 GOLGA6L4 VAT1L CCL2 QPRT CENPM ANGPTL6 ACKR3 RAB20 IRF6 AIF1L VAMP8 ATG9B XDH FAM20A EFNA1 PIM3 ZDHHC14 STBD1 PCSK9 SYT5 KCTD4 EPHA3 OSR1 RRAD GPR143 RND1 KIF21B WNT7B TRIB3 COMP GNG11 SEMA3C CERS4 ANKRD29 EML6 PLTP PHKA1 ARID3B ARMH1 SLC7A5 CASZ1 VIPR1 ADCY3 ZNF117 TENM4 TMEM102 CDC45 S1PR1 MMP1 MOB3C GPIHBP1 GPR68 CEBPD ICAM2 MMP10 NOVA2 SNCAIP SMIM43 PGK1 PRKCQ AFF2 DGKG TYMS AJUBA PTGFRN RHPN2 HID1 RASGRP1 OR10A6 IRAG1 TSPAN18 WNT16 KSR1 GRAPL C12orf56 GAP43 CELSR2 MRO RGS7BP IGFBP4 DBNDD1 SEMA4D ERAP2 TNFRSF25 WWC1 EN2 C2orf72 CADM1 LOXL1 SDCBP2 PTGFR CELF2 PTPRF VCAN LDHD RETREG1 EBF2 MARCKSL1 STC1 HKDC1 SMAD9 VSNL1 FGFR3 PRR15 MOB3B SEMA3E ZFP2 ABCA4 TCAF2 TSPAN13 KCNT2 LOC400499 SMCO2 VEGFC DIPK1B MFAP4 NYNRIN KBTBD8 BATF3 TMEM59L PDZRN3 JUNB RADIL KIF4A NFASC NHSL2 KLRC2 PIMREG CTSK IBSP FAM78A TFF3 RGS7 ITGBL1 LZTS1 CFAP46 GSDMC FNDC11 RARB GRTP1 AOX1 COL24A1 GRK5 RHBDL1 TXLNB SORT1 PRKCE PLEKHH2 TSLP KIF20A FAM124B SIGLEC15 PSAT1 PMEL SMIM10 LRATD2 SLAMF8 KCNJ12 PKNOX2 WARS1 RAB7B CCDC116 HFE DEPTOR PTPN22 PRDM16 CITED4 CXCL6 HDAC9 BCL11B LY6H LYL1 AKAP19 NR2F2 LBHD1 ABI3BP MAP3K8 CARMIL2 DUSP4 RXFP1 ST18 ROR2 P2RX6 NEIL3 SMIM29 ICAM1 GCNT1 TMEFF2 TOR4A CSF3 TMEM53 ITGB4 CCDC80 IRF5 BEND6 TBC1D30 CD34 ST8SIA1 CLVS2 PRKCA LRRC10B SOX9 CADM3 EMX2 SLC24A2 CYBA CLDN16 SGCD HAPLN3 TTC9 FTCDNL1 FABP5 CDC20 ACTG2 TFEC SCFD2 C3 AKR1C1 HPD PCK2 SH3TC1 CACNA1H CAVIN2 DRP2 ST6GAL1 CASS4 TMEM171 ROS1 SOBP PDE2A SLC14A1 BRME1 KCNS3 EEF1A2 CDCA7 DCBLD2 PLD1 INSC FOXF1 CLDND2 SYNE2 COL28A1 S100A6 NAP1L2 ZNF792 SACK1D PAQR4 SLC68A1 ALDH2 ADAM21 PDK1 HES1 SARM1 SLFNL1 CCDC163 FOLR3 GCOM1 DNAI3 SEL1L3 FAM107A LBH ELMOD1 KIF26B RNASE1 APOE NT5C1B CDKN3 C1orf53 FREM3 PRKN IL33 LAT2 OXTR BMF ZSWIM5 TCF4 ITGB2 NNAT IL18BP RAB11FIP4 KDM3A PFKFB3 TESC UNC13D BMPER RPS6KA1 BIRC3 CDK1 ZBTB47 SHE SLC28A3 CFI ARHGEF4 PLAU EMCN FMO3 SCN11A CD9 TFRC RCAN2 RDH5 ANKZF1 NOX4 NDNF ARHGAP26 OLAH SPEG SMAD6 KIT RBP1 TMEM37 DYNC1I1 MXI1 PKDCC DUOXA1 GDPD5 PRR29 RTL5 AK5 AK4 NR4A3 SLC38A1 RGS17 TUBB2A CPXM1 DHH MT1M DIPK2A NEK11 NKAIN2 DGKI PCDHA6 NTRK2 MYH10 ABCA6 DLL1 PTGES NRG3 HHEX GSAP NRGN TLR3 AKR1B10 RASD1 KLHDC8A PLEKHA4 HOXA6 MFAP5 RHOJ ANO2 ITGA9 PDE10A PRELP ITGA8 COL25A1 EPAS1 MT1F GNAZ MAP3K1 TPD52 OAZ3 CHADL ANGPTL4 INSIG2 EFNA5 TCIM CMKLR2 BATF SNCG TESMIN WNT5B ADM2 SYNC INHBB POPDC2 DMTN FGF1 CEMIP ZFY RAB33A RUBCNL EPB41L3 SERPINB2 ADAM33 SPINT1 RBM38 ACAT2 IL36RN LRRC8C RIMS1 KLHL6 CCND2 ENTREP1 TNFRSF10C EPB41 ADARB1 MYZAP PLEKHG3 CFAP54 GRIK4 MARCHF3 ZNF521 CHAC1 ZHX3 MGLL LRRN4CL GLT8D2 SERP2 ARHGAP28 CFAP70 CXCL16 LETM2 SOX18 CX3CL1 ABCD2 SLCO4A1 PKMYT1 TMSB15A ZNF365 PDE1B SLC25A29
